Paper: PMC5312289
Gene lists read by software from the paper's tables and supplementary files (Rummagene). Names were converted to human gene symbols, whatever the organism studied; row order is not kept.

Column: oncotarget-07-58975.nxml--Hnrpa_targets
Caption: several affected pathways were detected when comparing the different sample groups (see Tables 1, **2**)  Specific GI genes affected in the different pathways—comparison of PIF to PBS treated mice−APAF1PPP3AITPR3IDEATP2A3
Genes (6): GPX2, KDM6B, MAPK7, PML, SRXN1, ATOX1

Column: oncotarget-07-58975.nxml--Translation
Genes (8): AP1B1, PREB, GNS, COPA, SFN, PRKAB1, HGS, YWHAB

Column: oncotarget-07-58975.nxml--NR3cl_Targets
Genes (7): MRPL9, POLR1D, MTCH2, TIMM8B, PSMA7, AK2, NHP2

Column: oncotarget-07-58975.nxml--Unnamed_17
Genes (7): NDUFS3, SDHB, ATP5PB, CALM2, NDUFA6, LPL, NDUFS4
